Paper: PMC12721125 (part 152 of 164)
Source: Rummagene, which extracts columns of genes from supplementary tables. Genes are given as human symbols even where the study used another organism, and not in the table's order.

Column: peerj-13-20467-s006.xlsx-c5_go_v2023_2_Hs_symbols-Unnamed_1250
Genes (83): TRNT1, ZNF212, RTN4R, SEC62, UBXN2B, TENT4B, RAB11B, SERPINA9, PIK3C2G, SDHAF4, YAP1, PABPC1, VPS4B, TP53, RAB5A, PDGFRL, SLC35F4, SLC15A3, TMEM100, NR3C1, SEC16B, VDAC2, STBD1, SPAG6, UPF1, SARDH, PRPF19, SIAH2, VCP, RAC3, PRKG2, PRKCA, STAM, RASAL1, PKD2, PRKRA, RALBP1, RAB8B, RIMS2, VSTM2A, TGIF1, PPARD, PRNP, PGLYRP4, TADA1, UBE2A, RRAS, ZNF610, PYROXD2, PRICKLE1, PRKAR1A, UBA2, SOX13, OLA1, SLURP2, SLC4A2, TCAP, ZNF750, TMEM145, TAL1, ZNF281, PCGF2, SREBF2, IFT54, STAU2, UBE2N, SIX3, SPINT2, THBD, PNLDC1, ZMAT2, SFN, TRIM3, SMG1, TUT4, PRKD1, USP6NL, ST3GAL4, RUNX2, TMSB10, PHF14, RAPH1, PPP6C

Column: peerj-13-20467-s006.xlsx-c5_go_v2023_2_Hs_symbols-Unnamed_1251
Genes (81): RUNX3, UBXN4, USF1, SLC9A1, VDAC3, RACK1, PHB1, TENT5A, ZNF282, VRK2, PROM2, RTN4RL1, TMSB15A, SEC22B, STAM2, TMEM106B, UBE2S, RREB1, PPARG, SLA, PRKCA, STK11, PHF2, TRIM46, TUT7, SLC35F6, THEM4, SERPINB1, SARM1, ZMAT5, PRKD2, PRL, SOX15, PCID2, PNPT1, TADA2B, SFPQ, SRI, TAL2, PRKCB, UBE2B, PRKX, SEC63, USP9X, PRPF31, TCHP, SEC16A, PIK3CA, YJEFN3, PABPC4, UBASH3B, ZNF213, SLC15A4, SPAG9, RAB11FIP2, TP53RK, VTCN1, SMPD1, TGIF2, TRPC4AP, RIPOR2, NR4A3, STEEP1, SMCR8, ZNF611, TRAF5, PRAP1, RAB7A, PYURF, VEGFA, SPIRE1, PRIMPOL, RAMP3, RARA, SIPA1, STAP1, RASAL3, OPA1, PKD2L1, TMOD2, PEAR1

Column: peerj-13-20467-s006.xlsx-c5_go_v2023_2_Hs_symbols-Unnamed_1252
Genes (82): SRL, UBE2V1, STK3, SBF2, VDR, SMPD2, SEC23A, RASIP1, UBXN6, SEH1L, STK11, RAD21, USO1, RLBP1, TRIM9, RAB7B, ZNF296, VCP, THY1, SEC16B, PRKCD, TYMS, WASF1, TPD52L1, TGIF2LX, TARDBP, PRLR, SLC22A13, SNAP23, PPARGC1A, PRKDC, SERPINB10, RS1, ZNF613, PNRC1, PECAM1, STAT1, TMSB15B, RAF1, WASF2, PHB2, PRR5L, NR5A2, SOX17, STAP1, PRC1, PRP4K, SFRP1, RAP1A, RARB, TPRA1, UBB, SLC35G1, TENT5B, SLIT2, TADA3, TCP1, PRKAA1, UBE2C, SPART, PKLR, RYK, PRKCB, PCSK9, SLC39A1, RTN4RL2, SIPA1L1, TRAPPC14, RAB11FIP5, ZC3H12A, ZNF215, SPIRE2, OPLAH, QARS1, TSG101, PHF20, ZNF217, VIL1, TREX1, PIK3CB, PABPN1L, TMEM119

Column: peerj-13-20467-s006.xlsx-c5_go_v2023_2_Hs_symbols-Unnamed_1253
Genes (82): PRPF6, UBE2E2, S100A10, TRIOBP, SPAST, NSDHL, RSU1, SIPA1L2, PI3, TAF10, TENT5C, SMPD3, TTC3, RASL11B, PRMT1, PHF20L1, ZNF217, ZNF541, TMEM64, TRAT1, PPARGC1B, WASHC1, PRKN, SERPINB11, SFRP2, PKM, SPO11, ZNF3, PADI6, RAP2A, UBE2V2, RAET1G, TASOR, ZFPM1, SLC39A10, STAT2, TIAM1, SLK, RAB9A, TPX2, TGIF2LY, RTTN, STK3, TMSB15C, TCP11L1, PRP4K, SELP, SLC36A1, SEC23IP, SOX4, TRHR, PRRT1, SCARB1, WDFY3, VDR, RASAL1, UBE2B, RNF10, PRKAA2, VPS9D1, PNRC2, PRKCD, QRSL1, ORC1, RANGRF, UBXN7, SRP9, USP8, PRKCE, STARD3, PRCC, ZNF614, SEL1L, SLC6A3, PIK3CD, PDCD1, RAB20, SNAP25, PGLYRP1, VIP, UBA52, STK38

Column: peerj-13-20467-s006.xlsx-c5_go_v2023_2_Hs_symbols-Unnamed_1254
Genes (81): TDRD1, VEGFA, PIK3CG, PRKCE, TRIM43, SPG11, ZIC3, ZNF615, TRPC5, ZNF219, SOX5, UBE2C, ROCK2, PPIA, PRMT5, TENT5D, SPOCD1, TMSB4X, THAP1, PRDM11, RASGRF1, TMEM79, ORC4, UBE2I, PRPF8, TAF12, RAP1A, WASHC5, SERPINB12, RUFY3, SENP6, SCFD1, SLC36A2, PAEP, PGLYRP2, PRL, NT5C, SRPRA, TIRAP, S100B, TBP, SECTM1, TRAF2, UBXN8, TRPM1, SFRP4, WDR3, VAMP2, RUNX1, PHF6, RAP2B, VMP1, POLE3, VSIR, RAB38, RASSF2, SMPD4, UBE3A, PRKCA, SIPA1L3, PRKCZ, QTRT1, PLA2G1B, SMAD3, PRPS1, SNAP29, ZNF304, RAET1E, TTC36, STARD3NL, SLC6A4, RAG1, UCN, STAT3, PDCD10, SELENBP1, ZNF830, PRRT2, STK4, SLC39A6, PIK3AP1

Column: peerj-13-20467-s006.xlsx-c5_go_v2023_2_Hs_symbols-Unnamed_1255
Genes (81): VMP1, THAP10, SOX6, S1PR2, ROM1, RAG2, RAET1G, SRPRB, PRNP, PPIF, PRPS1, SLC36A3, PDCD2, RYK, PRKCI, TBX1, RAB39A, SNAP47, TSHB, PRPS1L1, UBE2D1, QTRT2, PRSS8, TDRD5, TTC5, TERF1, SMAD4, SPINK5, PRMT2, POLR2G, SELENOH, RB1, SCGB1A1, VPS4B, TRIM54, RUNX3, RASSF10, STBD1, UGCG, NT5C1A, STOM, IFT54, SLIT1, PAH, SMPDL3A, ORC5, PLA2G6, STMN1, SELENOK, PHOX2A, PRDM5, ZNFX1, TMSB4Y, TRPM1, STAT5B, WASL, PRKCB, ZNF219, ZNF318, UBQLN1, PRKD1, SPP1, ZNF221, UBE2L3, SGK1, RAP1B, PIK3CD, TJP1, PIK3R1, RAP2C, WDR93, UCHL1, VCAM1, SEPTIN8, ZNF616, SLC46A2, SIRT1, WARS1, TMIGD2, PGLYRP3, SERPINB13

Column: peerj-13-20467-s006.xlsx-c5_go_v2023_2_Hs_symbols-Unnamed_1256
Genes (81): ZNF337, RB1, PRKD2, PRPS2, ZNF224, TLN1, PDCD2L, S1PR3, SGK3, UBE2I, SERPINB2, PPM1D, UCHL3, WAS, TRIM55, PRMT5, ZNHIT1, SNAP91, PRPS1L1, WTAP, THAP11, PRDM7, STPG1, PRKCZ, S100A6, SLIT2, SIRT3, SCLY, OXSR1, SOX8, PIK3R3, ZNF618, SPPL2C, RAMP2, TNC, PRKCQ, STEAP2, TERF2, STING1, PLAA, TRAF4, ROR1, TNF, PGLYRP4, ZNF304, PIK3CG, SELENOI, TBX10, SLC36A4, SLC4A2, VSIR, PHOX2B, RAB3D, SRXN1, SELENOS, SET, TSHR, TAF15, SMPDL3B, TRPM5, STMN3, WFS1, TDRD6, TUT1, SMC1A, UGT8, RAB11FIP3, SPOCK1, UBQLN2, UBE2S, WDR48, POMC, PRTN3, RAPGEF2, PAICS, RB1CC1, VCP, NT5C1B, PROK1, S100A10, RAF1

Column: peerj-13-20467-s006.xlsx-c5_go_v2023_2_Hs_symbols-Unnamed_1257
Genes (81): PDCD4, SERPINB3, SIRT4, PIKFYVE, SOX9, PLCB1, PROP1, PIF1, RAPGEF3, ZNF619, SPTBN4, SPP1, SELENOK, PRKCZ, SMC3, STRADA, TBX15, PRKN, PRPSAP1, STEEP1, TLR9, SCOC, WDR62, UHMK1, RARA, ZNF225, UBR2, PROX1, NT5C2, PIK3R1, TUT4, PAIP1, RAG2, RORB, SLC7A1, TNF, ZNF385A, UCHL5, XPO1, RAB7A, SNAI1, THRA, PRDM9, STRADB, S100A9, ZRSR2, STK24, POU3F2, VDR, TDRD7, TERF2IP, SGMS1, PPP1CA, SLC37A1, PGR, VTN, TUB, RBPJ, UBE2K, PRPS2, TAF5L, TRAF6, SNAPIN, RBBP4, WNK1, RAPGEF2, RAB11FIP5, SETSIP, S1PR5, SLIT3, ZNF343, P2RX1, SSR1, TRIM63, S100A11, TNFRSF1A, TRPV1, PSEN1, SELENOT, UBR3, WASL

Column: peerj-13-20467-s006.xlsx-c5_go_v2023_2_Hs_symbols-Unnamed_1258
Genes (80): PGRMC2, SKP1, PDCD5, RARA, SART1, TUT7, TRPV2, S100A8, RARRES2, PRPSAP1, TULP3, ZP3, STK25, ZNF345, NT5C3A, TREM2, RP1, UBE2L3, PIN1, WDR41, SELENOM, TBX18, STON1, TAF6L, TET1, RDH13, SLC37A2, WDR77, SP1, TNFRSF1B, TDRD9, SRC, RAPGEF4, PSEN2, RBBP7, SNAI2, SH3RF1, UCN, SETX, THRAP3, ZNF226, TNFAIP6, STRAP, POU4F1, SERPINB4, STRADB, SPRY3, SENP2, UBXN2B, PRICKLE1, PRMT2, PRKD1, VIM, PROX1, RAB29, P2RX2, SLC7A11, PAIP2, PLCG2, TMEM114, ZNF620, SNCA, SCP2, PPP1R10, SLURP1, PRRT1, RAC2, WDR4, TRIM75, SMIM22, WNK2, S100B, PIN4, PRPSAP2, XPO4, UNK, PRKRA, SSR2, PIK3R6, UFD1

Column: peerj-13-20467-s006.xlsx-c5_go_v2023_2_Hs_symbols-Unnamed_1259
Genes (80): RBMS3, RELA, SP100, XPO7, SLC37A3, PRKD2, PRPF19, STRN3, ZPBP, PINK1, RASGRP1, SPTBN4, SSR3, S1PR1, PRMT1, SLAMF8, UHMK1, PSKH1, THRB, WNT1, NT5C3B, PPP1R15A, RASAL3, VPS35, TNFRSF11A, PJA2, TRIOBP, PPARA, SMTN, WNK2, SERGEF, PRMT3, TDRKH, TBX19, TMEM17, SDS, TNFSF11, RP1L1, ZNF227, RAC3, PSMD9, PRKACA, PIP5K1A, WDR41, ZNF621, UFL1, PLEC, WNK3, SLURP2, UBA1, TRPV4, SLC7A5, PIGR, P2RX3, RAB32, TRIB1, SERPINB5, SNCAIP, SASH3, SH3RF2, STRIT1, SEMA6D, STON2, PDCD6, PAIP2B, PRRX1, STK3, PRPSAP2, UPF1, RAPSN, RARRES2, SRD5A1, UBE2N, ZNF350, S100A9, TFAP2A, TYRO3, SNCA, SF1, TAF9

Column: peerj-13-20467-s006.xlsx-c5_go_v2023_2_Hs_symbols-Unnamed_1260
Genes (78): WNK4, UBA52, XPOT, TRIB2, STUB1, RP2, TNFSF12, UBQLN2, SDSL, S1PR2, UPF3A, SERPINB6, PSEN1, ZPBP2, SRD5A2, TFAP2B, PPP1R15B, RARA, RBPMS2, SF3A1, PRMT5, UBE2S, PRKDC, PLA2G10, TBX2, PPARG, SRCIN1, STK39, RACGAP1, SNX17, RASGRP1, WDR48, SLC11A1, WNK3, NT5E, STX10, P2RX4, SAV1, SLC8B1, PINX1, PRXL2C, PLEKHA1, ZNF229, SSR4, SMAD2, SERP1, TNFRSF14, SERINC3, SMTNL1, UIMC1, RAB38, PRKCA, PDCD6IP, PSKH2, TSC22D4, SHC1, SPAAR, TARBP1, PKD1, SLC37A4, WNT10B, TLE1, VPS54, PAM, TMEM174, UHRF1, PRPF6, PIP5K1C, RASIP1, PTAFR, SNCB, TEK, S100B, ZNF623, UGGT1, TRIP4, ZNF354B, RELN

Column: peerj-13-20467-s006.xlsx-c5_go_v2023_2_Hs_symbols-Unnamed_1261
Genes (77): SLC38A1, ZNF23, PIP5KL1, RARG, TRIB3, SF3A2, WNT3A, SERINC5, PSMC1, PPP2CB, UBA6, PLA2G1B, ST3GAL1, SLC9B2, RASSF10, PRMT6, SCIN, STMP1, PRKN, PITX1, UGGT2, TARBP2, TBX20, PSEN1, SRF, TSGA10IP, ZNF624, TNFRSF18, SLC22A2, PRR5L, PTCH1, SRPK1, SHH, NT5M, RBX1, PLK3, PRKCB, P2RX5, RAB40AL, TMEM231, PPHLN1, SOAT1, SPARC, SAMD14, YEATS4, UCN, TNFSF13, TEKT1, RBBP9, STX11, TFAP2C, STXBP1, SEC16A, TLE2, PAN2, RASSF2, WNT2, UPF3B, VSNL1, SNCG, SERPINB7, SERP2, RP9, PKD1L3, RACK1, TRPV4, WNT1, SMAD3, SMTNL2, PSEN2, ZNF366, UBE2V1, WDR6, PDCD7, UNC119, RERE, S1PR1

Column: peerj-13-20467-s006.xlsx-c5_go_v2023_2_Hs_symbols-Unnamed_1262
Genes (77): SNPH, SCUBE3, VWA2, TRIM27, SNCA, PRLH, SLIT2, UPF1, TBX22, RAB5IF, PLA2G2A, RAF1, UPF3A, PSMC2, PRMT7, REST, SERPINA1, PLSCR3, PPP4C, STYXL2, UBA7, SOAT2, SFN, UGT1A1, UBE2V2, TSHZ3, TLE3, P2RX6, PTEN, TNFSF11, SEC16B, YME1L1, WNT11, TNFSF13B, SRY, SMAD6, SARM1, PDCL3, SLC27A4, RASD2, TFAP4, ZNF232, SAA1, WNT3, TEKT2, PAN3, SF3A3, RB1, WWP1, PPM1B, UCN2, PRKCD, SERPINB8, SPART, RC3H1, SLC38A10, RPE65, PRNP, ZNF398, RBCK1, UQCC2, ZNF625, WDR81, TARDBP, STX12, PKD2L1, STOX1, PRRX1, PSENEN, SRGAP2, PITX2, PSMD9, SHQ1, NTHL1, ST3GAL2, TMEM235, TSEN2

Column: peerj-13-20467-s006.xlsx-c5_go_v2023_2_Hs_symbols-Unnamed_1263
Genes (77): ZNF404, TLE4, URAD, PRKCE, PSG9, PPP4R2, SDCBP, PANK1, USH1C, UGT1A4, WWP2, TBX3, RASGRF1, RAG1, PRNP, ZBED1, SAXO1, WNT3A, PSMC3, TMEM240, WDR91, SUDS3, TFCP2L1, SLC39A14, PLA2G2D, SUCNR1, RB1CC1, PDE1A, WNT2, SIAH1, TRIM6, UBE3A, SOCS1, SMAD7, PSEN1, SPEN, TBL3, PRLR, NTSR1, ST3GAL3, UCN3, SART1, PKN1, ZNF626, STX16, SSH2, RBM14, PTBP1, PKHD1, SMAD3, TSPEAR, TSG101, TEKT3, UBAC2, SLC38A11, PRODH, SNX9, ZNF236, RPGR, PLSCR4, SFRP1, SF3B1, SERPINB9, P2RX7, RBBP4, SRGAP2C, RC3H2, RAB7A, WDTC1, TNFSF14, SNTA1, PTGER3, PPM1D, SEC22B, RET, PITX3, UPF3B

Column: peerj-13-20467-s006.xlsx-c5_go_v2023_2_Hs_symbols-Unnamed_1264
Genes (80): RETREG3, NUDT1, STX17, PDE3A, PPP4R3A, WNT5A, TLE5, SMAD7, RCAN1, TEKT4, UHRF1, SFTA2, SCARB2, RBKS, PKN2, ZNF418, PKHD1, SOD1, WNT1, PRMT1, TNFSF18, PTEN, RBM47, SPHK1, SIAH2, ZNF627, PSMA1, PRKDC, PANK2, PROK1, PLA2G2E, CDC50A, RPGRIP1, PSMC4, TSPOAP1, XCL1, WNT3A, WDTC1, SASH3, PTGES, SOCS2, SERPIND1, UROC1, RBBP7, SLC5A3, PMVK, RAG2, ZBTB1, USP16, ST3GAL4, FASTKD4, PSMC3, RASGRF2, SF3B2, SFT2D1, ZNF239, UBQLN1, TSGA10, TRIL, SLC38A2, TRIM65, TNFSF4, SECISBP2, UBAP1, UQCC2, PROP1, USP20, SSTR1, SNTB1, PPP1R11, RAC2, PKHD1L1, TFDP2, SDHAF2, SUFU, SRRM4, SUPT20H, TBX4, SMARCD1, P2RY1

Column: peerj-13-20467-s006.xlsx-c5_go_v2023_2_Hs_symbols-Unnamed_1265
Genes (78): RPL38, TCERG1, UBXN1, IFT56, PSMA2, SS18L1, PKN3, USP13, SULF1, PKNOX1, PLA2R1, SMAP1, PSMC3IP, PTGDR2, UBAP1L, PRPF31, NUDT10, TLE6, ZNF24, SON, TRPC5, RGMA, RACK1, SOCS3, SERBP1, USP33, SF3B3, WNT7A, TNFSF9, STX18, ZNF628, PDE6B, SFT2D2, SERPINE1, TMEM67, PLA2G2F, PANK3, SLC8A1, PPP2CB, TSGA10IP, RALY, WFDC1, SMARCD3, ST6GAL1, TNN, PTGS2, ZNF423, SLC38A3, SIGMAR1, RBM19, SPI1, P2RY4, TFEC, PNPLA3, TEKTIP1, TRMT10B, SEMA3A, SGCE, TBX5, RBL1, USP17L2, RECQL5, RBPJ, PPP4R3B, XCR1, RASL10B, WNT5A, PROX1, SUPT3H, PRMT2, PSMC5, WNT10B, ZC3HC1, UMOD, SNTB2, SCARF1, SSTR2, USP10

Column: peerj-13-20467-s006.xlsx-c5_go_v2023_2_Hs_symbols-Unnamed_1266
Genes (79): RBM4, ST6GAL2, SGMS1, SCARF2, SF3B4, PSMA3, UTS2R, PLA2G3, PRXL2C, WRAP73, TSC2, SFT2D3, NUDT11, PNPT1, RGS14, RPS6KA2, RBL2, SERPINE2, TTC8, PSMC5, PLCB1, ZNF248, SSTR3, WNT11, PPP4R3C, SULF2, TRPC1, ZDHHC8, USP16, PRMT5, TSKS, PTGIS, SOCS4, PDIA3, SLC38A4, YWHAE, SUPT7L, SNX14, SPINK5, ZNF425, PTH, SESN1, PRPF6, SSNA1, UBXN2A, ZNF629, UNG, TNN, PSMC6, SCIN, TEX14, UBB, RBM47, SIK1, TBX6, SNRNP35, SORBS1, SLC8A2, TFIP11, TMUB1, WFDC10A, PAICS, SMARCA2, SEMA3B, SMO, TNR, TDRD1, RAP1GDS1, WRAP53, RAD51, PPP3CA, PANK4, REG1A, STX19, PLAUR, TLE7, PLA2G1B, REG3A, USP19

Column: peerj-13-20467-s006.xlsx-c5_go_v2023_2_Hs_symbols-Unnamed_1267
Genes (79): RASA3, UPB1, TTLL7, SPINT1, PSMA4, PLA2G4B, TNXB, SEMA3C, RBPJ, WWTR1, SNX27, SMURF1, WFDC10B, PRNP, SCGB1A1, VAV1, SORBS2, SF3B5, PRR7, SMARCA4, SGMS2, SNRPB2, WNT2, RBMS3, TGFB1, SIN3A, STX1A, ZNF431, PRDM1, PDK1, USP26, SGF29, PTGS2, SESN2, WRN, PSTK, TNIK, SLC8A3, PTK2B, UBC, SCLT1, TBXT, PPP5C, TRPC3, PSCA, PLK1, TLX1, PSMC6, PAOX, ZNF630, RPS6KB1, VAPA, UCHL1, RELN, PAK1, POLB, TFPT, STARD3, SUSD4, PLXNA1, USP5, REG1B, TDRD12, NUDT12, SERPINE3, TSSK2, ST8SIA2, SLC38A5, ZNF25, TSG101, RAD51C, YWHAH, ZFTRAF1, RELA, SSX1, SOCS5, RGS2, PLA2G3, SYNGAP1

Column: peerj-13-20467-s006.xlsx-c5_go_v2023_2_Hs_symbols-Unnamed_1268
Genes (81): XCL1, TP53INP1, STX1B, RASAL2, YWHAQ, POMC, PTPN1, ZNF250, PSD, ZMPSTE24, ZNF639, PLK2, STAT3, TCF12, PRG2, TGIF1, RRH, UCN, TSLP, SLN, SOCS6, SNX4, REG3A, SGTA, SEMA3D, SGSM1, VIP, XBP1, SIRT1, WFDC11, TUBB3, PLA2G4C, PLA2G7, SERPINF1, UPP1, SF3B6, SLC38A6, PAPSS1, PSMD9, WNT3, USP50, STARD3NL, SNU13, RET, SYNJ2BP, RHEB, PTK2, RAF1, SCN11A, PSEN1, PSMA5, USP28, THSD4, NUDT13, RELA, RFFL, ST14, PROX1, SVIP, RBP4, PDK2, PLXNA2, TLX2, PRAP1, TRPC4, PTH, TOX, SORBS3, UBD, SNED1, SCN1B, PSG9, TNK2, VARS1, ZNF436, SMARCB1, PAK2, TTBK1, SESN3, TDRD5, SPP1

Column: peerj-13-20467-s006.xlsx-c5_go_v2023_2_Hs_symbols-Unnamed_1269
Genes (81): ZNF224, VARS2, SNX15, PRG3, SLC38A7, UPP2, SERPINF2, SFSWAP, SOCS7, PLA2G5, SMAD3, PTPN11, TUBB4A, WNT3A, REG3G, TP53BP1, PLXNA3, POSTN, SYT4, UBE2A, TSPYL2, TRPC5, PDK4, STAU2, TPM1, XCL2, RBPJ, NUDT14, SGTB, RHO, SPRED1, PSG9, TPBG, PTK2, SEMA3E, PTK2B, TLX3, USP8, RASSF2, SETD2, PRPF19, ZNF251, SCN1B, RFK, PAK3, ZNF439, UFL1, STAG2, PSMD14, SYK, RFX4, TTBK2, STX2, PSRC1, SNTG2, TDRD6, SMARCC1, TCF15, SCRIB, PRDM9, ZNF641, RELN, SNX6, XCL1, USP29, PAPSS2, TIA1, PSD2, VIPR1, TGIF2, STBD1, PSMA6, SOX9, RALA, SH3GL2, ZACN, WFDC12, RS1, SIRT2, PLAA, PLK3

Column: peerj-13-20467-s006.xlsx-c5_go_v2023_2_Hs_symbols-Unnamed_1270
Genes (80): TPM1, PDPK1, RTL4, SMARCC2, STAG3, SNW1, PTBP1, POU4F1, SLC38A8, PLK4, RFX8, WNT5A, PTPN14, SGTB, PRDX1, ZNF253, SCRIB, PLXNA4, UBE2B, PLA2G6, RALBP1, PTK6, STK11, ULK1, ZNF383, SYT11, TUBG1, STX3, SETMAR, SERPING1, TP63, SP140, PTAFR, SPRED2, SDC4, PSD3, YAP1, SNX9, VCP, RHOA, ZNF644, TRPC6, TDRD7, REST, URAD, STIM1, TTC12, PRPF40A, RBX1, WFDC13, TIAL1, PTK2B, SH3GLB1, SYTL4, ZNF440, SOD1, RB1, SPACA9, TRAPPC4, SIRT4, USP33, VIPR2, TCF21, RGCC, VIM, TSSK1B, XDH, PAK4, PRKAA1, NUDT15, SEMA3F, TGIF2LX, REG4, PARK7, ZDHHC13, PSME4, SMAD7, PSMA7, PLAT, TMF1

Column: peerj-13-20467-s006.xlsx-c5_go_v2023_2_Hs_symbols-Unnamed_1271
Genes (80): VN1R1, PARN, RGMA, STAT3, SPRED3, WNT5B, PRR11, ZNF254, SH3TC2, TOB1, PLXNB1, PLAU, NUDT16, RTP1, PTCH1, TDRD9, RIMS1, ZNF451, STK24, UNC119, SLC38A9, SNX1, XRCC1, RECK, TRPC7, SH3RF1, ZAP70, SORBS1, SEMA3G, PTK6, SYVN1, PRDX2, RGN, SORBS2, TTC19, SDC2, PLA2G7, VNN1, SH3GLB1, TPPP2, UROC1, SIRT5, PTGDR, TSSK2, TIAM1, TP73, PTPN23, PAK5, STIM2, PMF1, PDPN, USP37, ZNF646, SMCR8, WFDC2, PSMA8, REL, TREM2, SGPL1, RAP1GDS1, PSD4, PRKAA2, TGIF2LY, PSMF1, VEGFA, SERPINH1, SMARCD1, ZMPSTE24, SPATA2, TULP1, RBM4, SDK1, STX4, PTK7, ZNFX1, SPAG1, TCF23, POU4F2, UBE2C, RET

Column: peerj-13-20467-s006.xlsx-c5_go_v2023_2_Hs_symbols-Unnamed_1272
Genes (76): PLXNB2, SORL1, STIMATE, RGS1, TCF3, VNN2, RIMS2, RBP1, RARS2, ZNF469, THAP1, PRR19, UROD, TWF2, SMG6, PPARA, TRADD, SEMA4A, PRDX3, PSMD10, RETN, NUDT17, PTK7, PTPN3, PARP1, TSSK3, SDK2, ZNF648, TDRKH, TOB2, UBE2D1, TLK2, SPAG16, RGS14, PSMB1, PTGDS, TPBG, WNT6, SDC4, TRPM4, ZDHHC15, PLCB1, RTP2, SNX17, USP44, SPATA24, VEGFB, XRCC4, PDX1, ZNF256, PAK6, SERPINI1, PTF1A, PSMG1, RELA, SPRY1, SGSH, WFDC3, SLC39A1, PML, STAT5B, PLAA, PRKAR1A, STK25, SMARCD2, SH3PXD2B, TADA1, TRPC4, SIX1, PTPA, SHH, TTC23L, STX5, SORCS2, USP4, SZT2

Column: peerj-13-20467-s006.xlsx-c5_go_v2023_2_Hs_symbols-Unnamed_1273
Genes (79): SEMA4B, TMEM214, PSMB10, STMN1, PRKCA, PEA15, ZNF257, STING1, SI, PARP10, PXK, PLXNB3, PTPN6, NUDT18, RGS2, SH3BP4, WFDC5, PSMG3, THAP11, SOX9, SPRY2, RIT2, SERPINI2, IFT56, SORCS3, VN1R2, RGS10, SELE, PLAC8, TXN2, SLC39A10, SMG8, TACR2, SNX2, TOX2, TPH1, TRPM6, SMARCD3, SIX4, SPATS2L, USE1, RELN, PTGES2, RFTN1, XRCC5, PPARG, PNKP, PTN, SDCBP, USP44, RELB, STX6, PRR5, PTGER1, STAU1, PTBP1, TADA2B, PRDX4, SHANK1, ZNF487, RBFA, RTP3, USP47, PALM3, WARS1, SPAG17, TSSK4, SIAH3, UBE2D2, TCF4, ZNF649, TRPV6, TENT2, TREM1, PLCG1, WNT7B, ZFPM2, RBP4, VEGFC

Column: peerj-13-20467-s006.xlsx-c5_go_v2023_2_Hs_symbols-Unnamed_1274
Genes (78): WARS2, ZNF26, STRIT1, SRF, ZFYVE27, SMPD1, TOX3, SPC24, SHKBP1, RCC1L, PYGL, SKIL, SMARCE1, SLC39A11, TMOD1, PLCG1, STAU2, POGZ, PALS1, WNT8B, RFX3, TENT4A, PLCG2, REN, PTGER2, PSMB11, XRCC6, PPARGC1B, USP51, SIPA1, STX7, PEG10, UBE2D3, TSSK6, PLXNC1, SEMA4C, SIDT2, SFN, STMN2, SDCCAG8, ZNF652, VN1R3, TAF9, SORT1, RHOA, PRKCD, TSG101, TTC28, SELENOK, RITA1, PTPRC, RBPJ, USP13, PSMG4, RTP4, SPHK1, RGS11, PRDX5, TREM2, PSMA8, VEGFD, PTEN, SPAG5, TRADD, SNX4, UVRAG, PTH, WFDC8, PARP16, THAP5, ZNF488, PTP4A3, TXNRD2, SH3D19, TCF7L2, NUDT19, TRPV1, TADA3

Column: peerj-13-20467-s006.xlsx-c5_go_v2023_2_Hs_symbols-Unnamed_1275
Genes (78): ZMIZ1, UBB, SIPA1L3, SNX5, USP14, RGCC, TMOD2, PRELP, TRAF6, POLA1, VN1R4, PTMA, PSMC3IP, VCP, RICTOR, PLEC, USP8, TAF10, STMN3, PTGER4, REST, STS, RGS12, SPECC1, WFDC9, QARS1, PAN3, TAF9B, RTP5, NUDT2, STC1, WNT9A, TTBK1, SPHK2, WFS1, TRPV4, IFT70A, RC3H1, SKP2, SEMA4D, SPAG6, PTGS2, PSTPIP1, TENT4B, TRIB1, SGTA, UBE2D4, PTPN1, ZNF260, SNCA, SIL1, PRKN, SELL, SPARCL1, PPBP, ZNF491, PEG3, PTPRJ, SHMT1, SRGN, PSMB2, VGLL4, TP53, SMCR8, THAP7, RDH13, PLCG2, STX8, ZNF654, PARP9, SDK1, RND1, TSNARE1, SH3GLB1, PLXND1, TCFL5, SLC39A12, YWHAB

Column: peerj-13-20467-s006.xlsx-c5_go_v2023_2_Hs_symbols-Unnamed_1276
Genes (78): PLEKHG3, PARS2, SLC1A1, WFIKKN1, WNT9B, SNX6, STC2, STMN4, POLA2, RND2, PSMD10, TERT, VN1R5, ZNF503, RIOK1, SIX5, TMOD3, RETN, SEMA4F, PTK2, PTPN11, RGS13, NUDT3, RC3H2, TP53BP1, SMPD3, PTPRN, SEC24B, RGS14, UBE2E1, SPAST, PELI3, SNF8, UCHL1, REEP1, PSTPIP2, PPARA, STXBP1, WTIP, PANK1, RFPL1, SLC39A13, SIRT3, TAF12, SH3BGRL, PLD3, TTBK2, PRIMPOL, USP17L24, PPIF, VEGFA, TSPAN32, PRKRA, ZMYND10, SPG11, SHMT1, QDPR, ZNF655, THOC1, TRAK1, TCP1, TANK, PTGES3, STT3A, SHMT2, TRIM32, SPART, SPNS2, ZBTB7A, SRPX2, VIM, SELP, TRPV5, S100B, PTMS, ZNF263, USP9X, PSMB3

Column: peerj-13-20467-s006.xlsx-c5_go_v2023_2_Hs_symbols-Unnamed_1277
Genes (78): STMND1, NUDT4, SOCS1, STXBP2, PPM1E, SLC25A27, SPIN1, WFIKKN2, PANK2, PTK2B, SHMT2, XDH, TSHR, ZMYND8, STK11, TMOD4, RFPL2, TP63, REXO2, TAOK3, TEX15, SELPLG, PPARD, SEMA3A, PTPN2, VEGFB, PSMD13, THRA, VPS54, POLD1, RGS14, TSPAN33, STT3B, UBE2G1, ZNF264, SMPDL3B, RNF10, PTGFR, SIRT4, RIOK2, SPG11, QRSL1, ZC3H15, RFX3, SPP1, TTC39A, WT1, PRNP, TTC36, SH3D19, VIP, RCN3, PTOV1, SLC39A14, TAF2, SLA2, SNX13, TRIP6, RGS2, SEMA4G, ZNF512B, PERP, ZNF658, TREM2, SHPRH, PLD4, PTPRN2, SRRT, SPATA17, TEAD1, S1PR1, PSMB4, UVRAG, PLEKHG5, PTCD3, PASK, PRKAA1, UCN

Column: peerj-13-20467-s006.xlsx-c5_go_v2023_2_Hs_symbols-Unnamed_1278
Genes (78): TTYH1, STX10, USP19, VPS11, XBP1, WASF2, ZNF143, SEMA5A, PTX3, RCOR1, SLC25A31, SOCS2, VEGFC, THRAP3, UBE2G2, ZNF529, PLEKHM2, PPP1R15B, PTCH1, S1PR2, SEMA3E, TNK2, PTP4A3, SH3RF1, TP73, TTC8, WNK1, POLD2, SNX18, SHQ1, SLC39A2, ZNF266, ZC4H2, RFK, PSME1, SNAI2, STK3, SIRT6, RFX6, PRKAA2, SLC10A7, PPARG, TFB1M, TSPEAR, SPRN, TARBP2, PSMB5, RNF112, PRR5L, RIOK3, RGS16, STXBP3, TEAD2, SIDT2, PTGS2, UXT, RGS4, NUDT4B, SPTLC1, PTPN22, SPATA4, RAD17, PTPRN, SPHK1, RFPL3, PANK3, STRAP, TAF4, PLEKHO1, XPNPEP1, TTK, SEMA3B, UCN3, TRIB1, PF4, PATL1, SRSF6, TRPM2

Column: peerj-13-20467-s006.xlsx-c5_go_v2023_2_Hs_symbols-Unnamed_1279
Genes (80): USP25, VPS28, PLGRKT, PSMB6, SH3RF2, STXBP5, SCARB2, TRPM4, SPTBN1, NUDT5, TNNC1, PTEN, TAX1BP3, RFPL4A, PSEN1, STXBP4, XRN1, SOCS5, RHEB, SIRT1, SLC11A2, PTH, ZFP91, ZNF267, TFB2M, PUM1, XCL1, SEMA4D, PATL2, SIGMAR1, ZNF16, VEGFD, PPP1R1B, STK4, RGS10, XRCC5, SIRT7, TRIM16, ZNF66, POLD3, TTC8, PHB1, STX16, PRKACA, SNCA, THRB, VCP, PTPMT1, PXK, SEMA3C, SNX6, WNT11, TPRX1, RAD50, STRC, TTN, RGS17, RNF157, UFL1, PRLHR, TEAD3, PLET1, SPATA7, SLC39A3, SEMA5B, TTK, PANK4, UBE2H, PTPN23, SLC25A4, RDH12, PSME2, RIPK1, SPTLC2, TTYH2, TAF5, SS18L1, RGS2, SPOCK1, ZNF536

Column: peerj-13-20467-s006.xlsx-c5_go_v2023_2_Hs_symbols-Unnamed_1280
Genes (78): RGS18, ZNF540, SNX4, SLC39A4, PUM2, PSMB7, PAWR, PSG9, TRIM32, TRPV4, RFPL4AL1, SIRT2, STYX, SORBS1, RHOA, ZIC2, TIMELESS, XCL2, VPS4A, TAF5L, PTPN6, STRN, PHB2, SPTB, TTYH3, UHMK1, STXBP5L, TTYH1, RAD51, SH3RF3, PTPN1, RFX6, PYCARD, SEMA5A, PTF1A, SLC25A5, RIPK2, UBE2I, RGS14, USP26, STX17, PRKCD, STOX2, SPTLC3, POLD4, SCN10A, WRNIP1, TBC1D10C, VPS25, PPP1R9B, SPATC1L, VPS35, TPRX2, SPTY2D1, ST8SIA2, RHBDD1, ZNF268, TNNC2, PRLR, NUDT7, ARK2C, TFIP11, PLG, SLC16A13, PLK2, PTK2, YARS1, ZNF660, SEMA6A, TEAD4, PSME3, SNX9, TWF1, SIX2, PAPOLA, SEMA3D, XRN1, TTL

Column: peerj-13-20467-s006.xlsx-c5_go_v2023_2_Hs_symbols-Unnamed_1281
Genes (79): PRNP, ZNF541, SEMA3E, SLC18A3, RIPK3, PSMG2, SOCS1, ZNF273, VPS28, RFTN1, SEMA6B, RHOB, TBC1D7, PPP2CB, YAP1, STX18, PWP1, USP28, STAB1, TUSC3, PCBD1, YARS2, SPC25, SKIC2, TAF6, SOCS4, TINF2, XCR1, PSMB8, PTK2B, SPTBN1, PLK5, RHOD, STRA6, TXK, SLC39A5, VPS4B, POLE, TSC2, PTPRC, TTLL1, SRP19, RNF220, PLK2, TRPC5, TEF, TNNI1, RAB11A, SPTSSA, ZNF304, SEMA6A, XIAP, RAD51B, ZNF16, SUFU, PRKCE, RGS4, VSIR, PHIP, TWF1, SHARPIN, STX1B, RGS19, PTBP1, NUDT8, PTPN11, SLC25A6, PAPOLB, ULK1, TGFB1, SLC10A7, UBE2J1, SCN11A, SKAP1, PTK2, ZNF662, SOS1, STXBP6, RGN

Column: peerj-13-20467-s006.xlsx-c5_go_v2023_2_Hs_symbols-Unnamed_1282
Genes (77): ZNF550, TELO2, RIPK4, PCBD2, ZNF618, USP33, VTN, PTPN13, POLE2, ZNF274, TXN, SERPINB8, TIPIN, TTBK2, UBE2J2, PSRC1, PTK2B, STX3, YWHAB, PTP4A3, PTPRJ, SOCS5, SLC39A6, SCN1A, TBK1, SUMO1, PWWP2A, SEMA6C, XRCC5, RGS8, ZNF335, PAPOLG, TYK2, SPTBN2, PSMB9, STX4, RHOH, PHLDA1, YES1, SHH, SPTSSB, RGS1, UNC13A, STAT1, STRA8, SEMA3F, YBX1, RAD51C, VRK1, SLC27A4, PPP3CA, RHOT1, SPG21, TXNDC15, RGS2, ZNF664, PROCR, SLAIN1, PLP1, TRERF1, SLC12A2, RNF6, RHAG, TRPM4, RAB11B, SKIC3, NUDT9, TAF6L, PTBP2, SPDL1, PRKCG, SURF4, TNNI2, TGS1, TTLL11, SRP54, SLC1A6

Column: peerj-13-20467-s006.xlsx-c5_go_v2023_2_Hs_symbols-Unnamed_1283
Genes (79): SLAIN2, SQLE, RHBG, PTPN2, ZDHHC21, SEMA3G, PTPN1, TIRAP, SLC15A1, TBX18, PWWP2B, PHLDA2, SERPINE1, PTBP3, SPP1, STRBP, RAB11FIP1, WAC, PROKR1, PTN, TYK2, SLC39A7, POLE3, TRPV2, STXBP1, SLC35F6, TTLL6, PPP3CB, ZNF554, PTCH1, PSMC1, NUPR1, STAT3, SRP68, USP38, SKIC8, RAD51D, SCN1B, TNNI3, PLPP3, WARS1, TTLL12, RHOA, UNC13B, ZNF665, PAPSS1, STX5, RHOT2, SV2A, ZNF275, PCIF1, SLC22A13, RIF1, ZNF580, YBX2, TEN1, SPECC1, TAF7, SEMA6D, YWHAB, RIT2, SOCS6, UBE2K, UMOD, RGS20, PLPP6, SRC, WBP1L, UBAP1, SOD1, ROBO1, SHMT2, YWHAG, SUN1, THADA, ZNF622, PUM1, TRIB3, PRKD1

Column: peerj-13-20467-s006.xlsx-c5_go_v2023_2_Hs_symbols-Unnamed_1284
Genes (78): RNASEL, PRKDC, RIC3, YBX3, PUM2, TNNT1, UNC13C, PSMC2, PTPN22, WDFY2, SRPK2, SLC39A10, SRD5A1, TSPO, SOD1, RAB11FIP3, SERPINE2, ZNF555, STX6, PLSCR1, PLTP, SV2B, SPECC1L, WAPL, SLC15A2, STS, UNC13A, PYGO1, PTPN1, STAT5B, PAPSS2, PPP5C, YWHAG, POLE4, RHCE, TTLL13, SUN2, ZNF276, TERF1, SEMA4A, PTPN11, ZNF703, RIDA, TYRO3, ZBED6, STYXL1, TRIM13, NUS1, SORL1, SPRED1, SCN2A, TBX20, WASHC1, ZNF667, TLE1, ZDHHC3, SIAH1, TUBB2B, RGS21, UBAP1L, SEMA7A, USP44, SLC24A5, PHLDA3, PCSK1, THG1L, SRCIN1, TAF9, PTGER4, PTEN, RIGI, PROKR2, SLC11A1, UBE2L3, SLC1A2, ROBO2, SLC39A8, RAD54B

Column: peerj-13-20467-s006.xlsx-c5_go_v2023_2_Hs_symbols-Unnamed_1285
Genes (79): RIMBP2, PRKN, STX2, RGS22, PLVAP, OARD1, PTPN6, TCF21, ZNF804A, PRTG, RAD54L, SPEF1, PTH, RIOK3, ROBO3, UBASH3B, WDR5, ROBO1, SORT1, SERPINB3, SLC15A3, TTLL3, TNNT2, ZBTB20, UBE2L5, TERF2, SRGAP2, ZNF556, RAB11FIP5, SIAH2, TRIM14, PARP1, SRSF5, STATH, STX8, UBXN1, ZEB2, TWIST1, YIPF5, RHCG, SLC39A9, PYHIN1, SOS1, SRD5A2, PYCARD, WBP1L, SUPT6H, POLH, ZNF668, PTPN12, TTBK1, PTPN11, RIPK1, TLE2, PTGS2, TAF9B, SLC1A5, SEMA4B, PCSK5, ZDHHC7, SLC26A11, SLC39A7, THOC1, SUFU, SPRED2, WASHC5, SCN4A, PSMC3, PRDX1, SV2C, PMAIP1, SERPINF2, USP5, RIMS1, PHLPP1, UNC5A, UNC13B, ZNF277, SLC16A1

Column: peerj-13-20467-s006.xlsx-c5_go_v2023_2_Hs_symbols-Unnamed_1286
Genes (77): SULT4A1, PYHIN1, TRIM15, SFRP1, WFS1, PIAS1, UBE2K, SRGN, SLC26A9, PRKRA, PTPRC, RAB12, ZP3, ROCK1, ZNF669, USP7, PTK6, SOS2, TNNT3, UBE2L6, SUCO, SLC25A33, TAFA3, SEMA4C, PTPN2, RHD, SRSF9, WASL, RIMBP3, QRICH1, SOS1, TTLL4, UBXN7, PLXNA1, TWIST2, ZNF219, PSMC4, ZNF28, RIMS2, SPEF2, RGS3, THOC2, PARP15, RIPK2, SPX, RMDN1, SLC40A1, RAD54L2, ZNF557, WDFY2, SCN8A, PTAFR, SLC15A4, SERPINE1, UNC13C, SURF4, PTPN11, TERF2IP, TWF2, PML, STAU2, SLC3A1, STXBP1, SRD5A3, POLK, TLE3, PCYT1A, OAS1, UNC5C, YTHDF1, ZBTB7B, SLC16A3, SYCN, TCF7L2, SIAH3, ROBO4, PRDX2

Column: peerj-13-20467-s006.xlsx-c5_go_v2023_2_Hs_symbols-Unnamed_1287
Genes (75): RAB29, USP8, TWIST1, ZNF670, ROCK2, SLC3A2, SSRP1, SOS2, SERPINE2, SLC46A2, SRPX2, SQSTM1, YTHDF2, PTP4A1, TCIM, PLXNA2, PRDX3, UEVLD, POLL, SLC25A46, TTLL5, TRIM21, SLC15A5, SVIP, SLC25A17, ROCK1, WDR48, UBE2N, RIOK3, SULF1, PCYT1B, SVBP, OAT, WNK3, UNC80, PSMC5, PIAS4, SCN9A, RGS4, UNC5A, SREBF1, PTPN22, SIRT1, WDR6, SUFU, THOC3, SFRP2, SYK, RHEB, TYMP, RMDN2, RAF1, ZNF558, PNMA1, RIPK3, PTCH1, ZP4, SEMA4D, RAB13, UCHL1, PTPRC, PTPRJ, TERT, PRMT1, TLE4, SOX11, TNRC6A, PARP9, STIM1, SLC29A3, TAFA5, ZC3H12A, ZNF280A, RIMBP3B, SPICE1

Column: peerj-13-20467-s006.xlsx-c5_go_v2023_2_Hs_symbols-Unnamed_1288
Genes (74): POLB, UBE2R2, SULF2, PTPN6, TTLL6, SLC25A21, PIDD1, SPIRE1, UCN, SERPINF1, PRDX5, RAI1, PTPA, STAG2, OCA2, RMDN3, SLC7A11, SOX12, WDR5, UBE2I, SRC, YTHDF3, RAB34, POLQ, ZNF671, TYROBP, WNT1, SYBU, TRIM22, PLXNA3, RIMBP3C, ROGDI, SLC40A1, PARS2, TNRC6B, SOX2, THOC5, RGS5, SEMA4F, USP9X, WDR62, SIRT2, PTPRF, SRSF10, TET1, SYN1, UPK1A, SLC2A1, SFTPD, PDE12, SCNN1A, ZNF280B, ROPN1, TERT, RHEX, PTPRR, PTCH2, UPF3A, ZNF559, SULF1, RNASE1, ZDHHC7, PTPRA, RALBP1, RIPK1, SREBF2, PRMT6, TLE5, PSMC6, STK11, UFD1, SLC16A1, RAB15, TAOK1

Column: peerj-13-20467-s006.xlsx-c5_go_v2023_2_Hs_symbols-Unnamed_1289
Genes (75): ZAR1, SPIRE2, PASK, SRI, TTLL7, UGT3A1, PSMD1, UBE2S, SGCE, PTPRN, ROM1, SERPINF2, TLE6, ZEB1, UHMK1, SYK, PRPF19, UTP25, SSH1, UFL1, RIPK2, SLC2A4, RAB17, RIMS1, TFAP2A, SIRT4, WNT3A, RMND1, PRKAA1, RGS6, SEMA4G, ULK4, RHO, SYN2, SYNE1, ZNF559-ZNF177, RAPGEF2, TET1, ST3GAL1, SLC41A1, THOC6, TAOK2, PIGT, SLC25A4, PDF, PLXNA4, PTPN11, SCNN1B, ZNF280C, WFS1, TRIM24, SURF4, STAG3, RAB3GAP1, POLR3A, RAP2C, STK25, SOX13, SOX7, SUN1, SLC7A5, PTGDR, URI1, ROPN1B, PTPRC, OCRL, UPK1B, RNASE10, POLR1A, WDR76, SLC1A1, TNRC6C, SLC31A1, ZNF672, PTTG1IP

Column: peerj-13-20467-s006.xlsx-c5_go_v2023_2_Hs_symbols-Unnamed_1290
Genes (75): SLC30A1, RNASE11, UBE2W, PBK, TAOK3, UNC13A, UPK2, RGS7, SLC41A2, SUN2, ZNF560, SLC25A44, SYNDIG1, PRKAA2, POLR3B, ST3GAL2, ROR1, RIMS2, PTPRZ1, SPDYA, SYN3, PTPRS, ZNF674, SSPN, TRIM25, PIH1D1, RLN2, TFAP2B, RAB21, PTGDR2, PTPRE, UNC5C, ODC1, PTPN3, TLE7, TGFB2, SVIP, ROPN1L, ZFAND1, PRR5L, WNT5A, SRMS, RAPGEF3, SPRY1, ULK1, SULF1, PSMD10, SETD1A, SCNN1D, PDGFB, VCP, WEE1, SEMA5A, SH2B3, SLC9A1, RHOT1, SYNGAP1, POLR1B, ZNF280D, SOX4, USH1C, TTLL8, UGT3A2, THOC7, ZAR1L, PYCARD, WNK1, SLC25A22, RARA, PLXNB1, SIRT6, STAT1, SLC39A12, RAB8B, TOGARAM1

Column: peerj-13-20467-s006.xlsx-c5_go_v2023_2_Hs_symbols-Unnamed_1291
Genes (75): SLC41A3, TARBP2, PTPN6, ZC3H12A, RARB, UNC80, PDHA1, SYNDIG1, RIMS3, SST, RHOT2, SULT2B1, TOGARAM2, SKP1, PRKACA, SYT1, ST3GAL3, SCNN1G, SEMA5B, ULK2, PLXNB2, POLR3C, RND2, RAPGEF4, PYCR1, RNASEL, ZNF675, TRIM27, SETD3, VGLL4, PIK3CA, PTX3, RNASE12, SLC25A46, UPK3A, PTRH2, USH1G, TFAP2C, STAU2, RAC1, SPRY2, WEE2, SUN5, PRRX1, ROR1, SLIT2, ZNF281, RAB23, SOX9, ROR2, SPHK2, TGFB3, RGS7BP, PSMD11, THRAP3, SRPX2, TMBIM6, WNT7A, TTLL9, SLC2A2, ZFP36, UNC5D, SHB, WNK3, UNC5C, PTGER1, UBE2Z, PTPRK, SYNE2, SLC7A9, POLR1G, ZNF566, PC, SLC30A10, OGDH

Column: peerj-13-20467-s006.xlsx-c5_go_v2023_2_Hs_symbols-Unnamed_1292
Genes (74): RARS1, SYS1, SYNE1, ZNF568, PSEN1, SPINDOC, UBE3A, OGDHL, RACK1, RARG, PIK3CB, RORA, PTPRU, ZNF676, TFAP2D, SEMA6A, TUBA1A, ROR2, STAC3, PTGER2, RAB25, TRIM28, SLC25A5, POLR3D, SKP2, PSMD12, SYCE1, VHL, SYNE3, SLC9A1, SEMA5B, USH2A, SFN, PYDC2, PLXNB3, POLR2A, PDHA2, SPACA3, SPTA1, RNF10, RGS8, ZFP36L1, THUMPD1, SLC43A1, SLC30A5, RIPK3, PWWP2A, UQCR10, SHC1, TGFBR1, ZC3H12D, ZNF282, TASL, ST3GAL4, RNASE13, TOP1, PUM1, RIMS4, SLK, PTPRC, USP14, STK24, SST, WIZ, RNASET2, SYK, WNT1, PCCA, PRKAR1A, XDH, SLC30A8, ULK3, TMPRSS6, UPF3B

Column: peerj-13-20467-s006.xlsx-c5_go_v2023_2_Hs_symbols-Unnamed_1293
Genes (75): TRIM31, VIP, PTPRK, STAU1, TGFBR3, SEMA6B, UTRN, PLXNC1, RNF144B, ROS1, TFAP2E, RAB26, SYCE1L, SSTR3, SHH, PUM2, ST3GAL5, PTGER3, SLF1, SPG21, SLC27A2, RNASE2, PWWP2B, UBE3B, ZNF572, RASL11A, WNT3A, WNK1, UQCR11, SLC35D3, SLC30A6, SLC43A2, PRKCA, USP17L2, ZNF106, PIK3CD, RMDN3, PYHIN1, ZNF677, RGS9, PSMC6, SFRP1, RARS2, SYT11, THUMPD2, RORB, PSMD13, ZC3H15, PDHB, RAD9A, SLC22A2, SPTAN1, POLR2B, TBC1D24, UTP25, USP50, SYT17, SYNGR1, TP53BP1, TUBA1B, XIAP, SPINK2, UNC119, SYNDIG1, PXN, PCCB, SERPINB6, RIT2, POLR3E, OGG1, STK35, RNF112, SMAD3, ZNF283, TNF
